Paper: PMC7524802
Source: Rummagene, which extracts columns of genes from supplementary tables. Genes are given as human symbols even where the study used another organism, and not in the table's order.

Column: 41416_2020_Article_973.nxml--Unnamed_0
Caption: High-Capacity cDNA Reverse Transcription Kit (Applied BiosystemsTM through Fisher Scientific, Loughborough, UK) on the T**1**  Primer pair sequences, amplicon sizes and efficienciesACTA2S100A4PDGFRAFAPP4HA1IL-6TIMP1THBS1HIF-1aMACC119HGFFBLN5CDH5VEGFA19ANGANPT2CTNNB1PECAM1CXCL8EGFR19PLAUPTGS2HPSE19MMP2MMP719MMP8MMP19NES
Genes (21): ACTA2, ANG, CDH5, CTNNB1, CXCL8, FAP, FBLN5, HGF, IL6, MMP19, MMP2, MMP8, NES, P4HA1, PDGFRA, PECAM1, PLAU, PTGS2, S100A4, THBS1, TIMP1
